Gene lists read by software from the paper's tables and supplementary files (Rummagene). Names were converted to human gene symbols, whatever the organism studied; row order is not kept.

Genes (15): ARRB1 AVPI1 CCL5 CDH2 FBXW7 HP IL1A IL1B MAP2K6 MAP3K13 PLCB1 SPRY2 STK4 TEK WNT16
Column: 41598_2017_17434_MOESM2_ESM.xlsx-GO_C10-Unnamed_5
Caption: Supplementary Dataset 2

Genes (69): ACTN1 ACTR1B AK5 ANXA6 ARRB1 ATAT1 AVPI1 CASR CCL3L1 CCL5 CDC42EP1 CDH2 CFAP96 CKAP2L CSNK1E DCXR DUSP14 DYNC2LI1 EED ELMOD3 ELP3 ERAL1 EYA2 FAS FBXW7 FLOT2 FYN HMGCR HP IL1A IL1B KRT14 LTF MAP2K6 MAPK13 MAPRE2 MICAL3 MSRA PDLIM3 PIM1 PKD2 PKIA PLA2G4A PLCB1 PON2 PPP2R2B PRKCA RHOU ROCK1 S100A12 S100A8 SEPTIN14 SEPTIN7 SLC1A3 SMAD1 SPRY2 STK4 TBCCD1 TBCD TEK THBS4 TMOD4 TMSB4X TRIM9 WASF1 WASL WNT16 ZFYVE26 ZNF274
Column: 41598_2017_17434_MOESM2_ESM.xlsx-GO_12_0-ontology
Caption: Supplementary Dataset 2

Genes (9): CAMK2B CAMK2G CLK3 FYN HP KIT MAP3K13 PIM1 STK4
Column: 41598_2017_17434_MOESM2_ESM.xlsx-GO_17_1c9-ontology
Caption: Supplementary Dataset 2

Genes (9): CAMK2B CAMK2G CLK3 FYN HP KIT PIM1 STK33 TEK
Column: 41598_2017_17434_MOESM2_ESM.xlsx-GO_18_1c9-ontology
Caption: Supplementary Dataset 2

Genes (11): JUP KRT40 KRT7 KRT75 KRT79 KRT8 KRT80 KRT81 KRTAP12-2 KRTAP3-3 NSFL1C
Column: 41598_2017_17434_MOESM2_ESM.xlsx-GO_18_1c12-ontology
Caption: Supplementary Dataset 2

Genes (34): AP3S2 ARFGAP3 ARL3 CAV3 CD5 CHMP2B CLINT1 CNN2 COLEC12 COPE CXCL16 DNM2 HNRNPK HP INSIG1 MICAL3 MYO1D NTF3 PLCB1 PPT1 RAB3C RNF126 SCAMP5 SNAP29 SNX1 STX1A STX8 SYT1 TMEM115 TMPRSS15 USO1 VAPB VMP1 ZFPL1
Column: 41598_2017_17434_MOESM2_ESM.xlsx-GO_18_2t11c15-ontology
Caption: Supplementary Dataset 2

Genes (42): ADCY8 ARRB1 BRAF CACNA1C CACNA1E DUSP14 DUSP4 EGFR FAS FGF8 GNAO1 GNRH1 GRIA1 GRIA2 GRIN2B GUCY1B1 IL1A IL1B ITPR2 KRAS LEF1 MAP2K5 MAP2K6 MAP2K7 MAP3K13 MAP3K14 MAP4K3 MAPK13 MAPK14 NCOA4 NTRK2 PAX8 PLA2G2C PLA2G2F PLA2G4A PLCB1 PLD1 PRKG1 RAC3 RXRG STK4 TGFBR2
Column: 41598_2017_17434_MOESM2_ESM.xlsx-KEGG_C10-Unnamed_5
Caption: Supplementary Dataset 2

Genes (20): AKT3 CACNA1C CDK6 E2F2 FHIT GRIA1 GRIN2B ITPR2 KRAS NOS1 PDPK1 PLA2G4A PLCB1 PPP1R12A PPP3CA PRKCA PRKCB PRKG1 RAF1 STK4
Column: 41598_2017_17434_MOESM2_ESM.xlsx-KEGG_C11-Unnamed_5
Caption: Supplementary Dataset 2

Genes (40): ADCY3 ADCY8 ARRB1 BRAF CACNA1B CACNA1C CACNA1E CPE DUSP14 DUSP4 EGFR FAS FGF8 GRIA1 GRIA2 GRIN2B GUCY1B1 HLA-DMA HLA-DOA IL1A IL1B ITPR2 KRAS MAP2K5 MAP2K6 MAP2K7 MAP3K14 MAP4K3 MAPK13 MAPK14 MAPK8IP1 PLA2G4A PLCB1 PLD1 PRF1 PRKCA PRKG1 RAC3 STK4 TNFRSF1B
Column: 41598_2017_17434_MOESM2_ESM.xlsx-KEGG_C12-Unnamed_5
Caption: Supplementary Dataset 2

Genes (26): ADCY2 ADCY4 ADCY8 ATP2A3 CACNA1B CACNA1D CAMK2B CAMK2D CAMK2G CREBBP ITPR2 KRAS LEF1 LHCGR LTB4R2 P2RX1 PDE1A PDE1B PLCB1 PPP1R1A PPP3CA PRKCA RAP1A RYR2 WNT7A WNT9B
Column: 41598_2017_17434_MOESM2_ESM.xlsx-C13iso-Unnamed_5
Caption: Supplementary Dataset 2

Genes (27): ABLIM2 ACTN1 CACNA1C CACNA1D CACNA2D3 CACNG3 DPYSL2 DSC2 DSG2 EPHA5 EPHB1 FYN ITGA6 ITGA9 LEF1 NFATC1 PAK2 PPP3CA PPP3CC ROBO1 ROCK1 RYR2 SLIT2 SLIT3 SRGAP3 TCF7L2 UNC5C
Column: 41598_2017_17434_MOESM2_ESM.xlsx-KEGG_C17_1c9-Unnamed_5
Caption: Supplementary Dataset 2

Genes (13): CACNA1C CALM3 CAMK2G GRIA1 GRIA2 GRIN2C MAP2K6 MAPK13 MAPK14 PPP1CC PPP3CA PPP3CC SLC1A2
Column: 41598_2017_17434_MOESM2_ESM.xlsx-KEGG_C17ante-Unnamed_5
Caption: Supplementary Dataset 2

Genes (30): ADCY1 ADCY3 ADCY4 ARG2 ATP2B2 ATP2B4 C9 CAMK2B CAMK2G CD38 COL11A1 COL11A2 GNA14 GNAQ GUCY1A2 GUCY1B1 ITPR2 KRAS LAMA4 LAMB2 LAMC1 LAMC2 NFKB1 PLCB1 PPP1CC PPP3CA PRKG1 RPS6KA1 RYR3 SERPINB6
Column: 41598_2017_17434_MOESM2_ESM.xlsx-KEGG_C18_1c9-Unnamed_5
Caption: Supplementary Dataset 2

Genes (9): ACTN1 C7 H2AC14 H2AC16 H2AC7 H2BC15 H3C1 H4C16 MACROH2A1
Column: 41598_2017_17434_MOESM2_ESM.xlsx-KEGG_C18_1t9-Unnamed_5
Caption: Supplementary Dataset 2

Genes (13): ACTN1 C1QA C1QB C1QC C7 H2AC14 H2AC16 H2AC7 H2BC15 H3C1 H4C16 HLA-DOB MACROH2A1
Column: 41598_2017_17434_MOESM2_ESM.xlsx-KEGG_C18_1t10-Unnamed_5
Caption: Supplementary Dataset 2

Genes (18): AKT3 BRAF CAMK2B CAMK2D CAV3 CBLB CLTC CRK CTNNA3 DNM1L DOCK1 GAB1 HCLS1 MAPK8 PIK3CB PTK2 SHC3 STAT5B
Column: 41598_2017_17434_MOESM2_ESM.xlsx-KEGG_18_3c9t11c15-Unnamed_5
Caption: Supplementary Dataset 2

Genes (16): ACTA2 ADCY4 ADCY7 ADCY8 ARHGEF1 ARHGEF12 GUCY1A1 IRAG1 ITPR1 KCNMA1 KCNU1 NPR1 PLA2G5 PLCB1 PPP1CC PRKCH
Column: 41598_2017_17434_MOESM2_ESM.xlsx-KEGG_22_4c7c10c13c16-Unnamed_5
Caption: Supplementary Dataset 2

Genes (15): AXIN2 BTRC CAMK2B CREBBP DAAM2 FZD9 LEF1 LRP5 LRP6 MAPK10 PPP2R5A PRICKLE2 PSEN1 SENP2 TBL1XR1
Column: 41598_2017_17434_MOESM2_ESM.xlsx-KEGG_ID14-Unnamed_5
Caption: Supplementary Dataset 2

Genes (7): GTF2A1 GTF2F2 GTF2I TAF11 TAF12 TAF4 TAF6L
Column: 41598_2017_17434_MOESM2_ESM.xlsx-KEGG_ID16-Unnamed_5
Caption: Supplementary Dataset 2

Genes (30): ADCY1 ADCY3 ADCY4 ARG2 ATP2B2 ATP2B4 C9 CAMK2B CAMK2G COL11A1 COL11A2 GNA14 GNAQ GUCY1A2 GUCY1B1 ITPR2 KRAS LAMA4 LAMB2 LAMC1 LAMC2 NFKB1 PLCB1 PLCB4 PPP1CC PPP3CA PRKG1 RPS6KA1 RYR3 SERPINB6
Column: 41598_2017_17434_MOESM2_ESM.xlsx-KEGG_MUFA-Unnamed_5
Caption: Supplementary Dataset 2

Genes (21): ACTN2 BCL2 COL11A1 COL5A3 FLNB IGF1 ITGA11 ITGA2B LAMB1 MAPK8 MYL10 MYL2 PARVA PDGFC PDGFD PIK3R3 PRKCA PTK2 SPP1 THBS2 VWF
Column: 41598_2017_17434_MOESM2_ESM.xlsx-KEGG_n6-Unnamed_5
Caption: Supplementary Dataset 2

Genes (28): ACTN2 AGRN AKT3 BCL2 CAV3 COL11A1 COL5A3 FLNB HSPG2 IGF1 ITGA11 LAMB1 MAPK8 MYL10 MYL2 PARVA PDGFC PDGFD PDPK1 PTK2 RAC3 RELN SDC1 SDC2 SPP1 SV2C THBS2 VWF
Column: 41598_2017_17434_MOESM2_ESM.xlsx-KEGG_PUFA-Unnamed_5
Caption: Supplementary Dataset 2

Genes (19): ADCY1 ADCY4 ANAPC13 ANAPC5 BTRC CAMK2G ESPL1 GNAQ GRIN2C ITPR2 KRAS PLCB1 PLCB4 PPP1CC PPP2R1B PPP2R5C PPP3CA RPS6KA1 YWHAG
Column: 41598_2017_17434_MOESM2_ESM.xlsx-KEGG_SFA-Unnamed_5
Caption: Supplementary Dataset 2

Genes (10): ACTN1 C7 GRIN2B H2AC14 H2AC16 H2AC7 H2BC11 H2BC15 H3C1 H4C1
Column: 41598_2017_17434_MOESM2_ESM.xlsx-KEGG_TFA-Unnamed_5; 41598_2017_17434_MOESM2_ESM.xlsx-KEGG_TFA18_1-Unnamed_5
Caption: Supplementary Dataset 2

Paper: PMC5725496
